Paper: PMC9449280
Source: Rummagene, which extracts columns of genes from supplementary tables. Genes are given as human symbols even where the study used another organism, and not in the table's order.

Column: 40164_2022_306_MOESM1_ESM.docx-4-Genes_proteins-name
Caption: (DEGs) related to overall survival (OS) in these 4 cancers (Working pippelin in Fig. **1**)  Additional file 1. Detailed information for materials, methods and results
Genes (8): TOP2A, PDK4, S100P, PBLD, SRXN1, XDH, RGN, NDRG2

Column: 40164_2022_306_MOESM1_ESM.docx-6-Genes_proteins-name
Caption: (DEGs) related to overall survival (OS) in these 4 cancers (Working pippelin in Fig. **1**)  Additional file 1. Detailed information for materials, methods and results
Genes (6): NNMT, HAO2, ACY1, TGM2, PCK2, FBP1
